Paper: PMC12479739
Gene lists read by software from the paper's tables and supplementary files (Rummagene). Names were converted to human gene symbols, whatever the organism studied; row order is not kept.

Column: 41431_2025_1920_MOESM3_ESM.txt--Gene
Genes (484): A4GALT, ACTG2, ACTL6B, ADAM33, ADCYAP1, ADGB, ADGRD2, ADH1B, ADH1C, AFAP1L1, ALAS2, ALOX15B, AMER3, ANGPTL7, ANK1, ANKRD30B, ANKRD34B, ANKRD66, ANO1, ANO3, ANPEP, AOC3, AQP9, AREG, ARHGAP36, ARHGEF15, ATP1A3, ATP2B3, ATP4B, AURKB, B4GALNT2, BCL6B, BIRC7, BMP5, BTNL9, C11orf16, C11orf87, C1QL3, C22orf42, C2CD4B, C6orf118, C7orf78, CACNA1E, CACNG3, CALB1, CALB2, CALCA, CALCB, CALHM1, CALY, CAMKV, CAPN6, CARD10, CARTPT, CASQ2, CAVIN3, CBLN2, CBLN4, CCDC192, CCDC33, CCDC60, CCK, CCL18, CCL2, CCM2L, CD164L2, CD177, CD34, CD48, CDC42EP5, CDC50B, CDH1, CDH7, CDK5R2, CELF4, CFAP100, CFAP144, CFAP157, CFAP299, CFAP45, CFAP65, CFAP73, CFAP77, CHAT, CHD5, CHGA, CHGB, CHIT1, CHRDL1, CHRM2, CHRM3, CHRNA1, CHRNA2, CHRNB2, CIBAR2, CILP, CKMT1A, CKMT1B, CLDN1, CLDN19, CLEC4E, CLEC4M, CNGB1, CNN1, COL1A1, COL25A1, COL3A1, COXFA4L2, CPLX1, CPLX2, CPNE4, CPXM1, CPZ, CREG2, CROCC2, CSF3, CXCL1, CYP2W1, CYP4B1, DAW1, DCLK3, DES, DHH, DLGAP3, DLK1, DLL4, DNAAF1, DNAH2, DNAH3, DNAI1, DNAI2, DNAJC5B, DNASE1L3, DNASE2B, DOK6, DRGX, DSG2, DTHD1, DYDC2, EBF2, EBF3, EFCAB12, EGFLAM, EGR2, ELAVL2, ELAVL4, ENTHD1, ENTPD3, EPN3, ERICH3, ESAM, FADS6, FAM163B, FAM216B, FBLIM1, FGD5, FGF10, FGF4, FGF7, FGF9, FGFBP2, FHL5, FLT4, FMO1, FMOD, FNDC1, FOXC2, FOXD1, FOXD2, FOXD3, FOXF1, FOXF2, FOXL1, FOXQ1, FOXS1, FRMD1, GABBR2, GABRA1, GABRA4, GABRA5, GABRB2, GABRG2, GABRG3, GAD1, GAD2, GALNT9, GAS2L3, GDF15, GFRA3, GJA4, GJA5, GJB2, GJC1, GJC3, GLRA1, GLRA2, GLRA3, GLS2, GPC3, GPR183, GPR20, GPR26, GPR78, GREM2, GRIN1, GRM4, HAPLN4, HBA1, HBM, HCN1, HCN4, HOATZ, HRC, HSPA12B, HSPA6, HTR2C, HTR5A, IGFBP2, IGFBP6, IL17B, IL1R2, IL33R, IL5RA, IL7R, INA, INMT, INSC, IQSEC3, ITGA10, ITIH3, KCNA1, KCNB2, KCNC1, KCNC2, KCNH5, KCNH7, KCNJ6, KCNK5, KCNK9, KCNS2, KCNT1, KIAA2012, KIF26A, KLF5, KLK1, KLRG2, KRT14, KRT16, KRT222, L1CAM, LAD1, LAMP5, LBX1, LCN10, LCN2, LDLRAD2, LIMS2, LINGO2, LMX1B, LRRC10B, LRRC32, LRRC46, LRRC71, LRTM2, LUM, LY6D, LYZ, MAB21L2, MAP3K19, MAP7D2, MAPK15, MARCHF10, MARCHF4, MCEMP1, MEDAG, MEOX2, MFAP5, MGAT4C, MGP, MIA, MLANA, MLIP, MLPH, MME, MMP8, MPZ, MRAP2, MTUS2, MUC4, MUC5B, MYH11, MYL9, MYOCD, MYT1L, NCMAP, NEFH, NEFL, NELL1, NOS3, NPR1, NPR3, NPTX1, NRIP3, NRSN1, NXPH4, NYAP2, ODAD1, OGN, OLFM3, OLFML1, OLFML2A, OMD, OPRK1, OPRM1, OR14J1, OR2AT4, OR2J2, OR6B2, OSR1, OTOF, PACSIN1, PAQR9, PAX2, PCDH8, PCP4L1, PCSK1, PCSK2, PDGFD, PDYN, PEAR1, PENK, PKP2, PLA1A, PLAC9, PLCXD2, PLEKHG7, PLN, PLPPR3, PMEL, PNMA6F, PNOC, PODN, POSTN, POTEI, POU3F1, POU4F2, PRG4, PRKCG, PRR29, PRRG3, PRX, PTGER3, PTPN5, PTPRN, PTPRR, PTPRT, PZP, RAB27B, RAB3B, RAB3C, RARRES1, RASIP1, RBFOX3, RGS4, ROPN1L, RPE65, RPH3A, RTL1, S100A12, S100A9, SACK1F, SCARA5, SCN7A, SCRT1, SCUBE1, SEMA3G, SERPIND1, SERPINH1, SFRP5, SH2D5, SHH, SHISA3, SIAH3, SIK1, SIX1, SLC10A4, SLC12A5, SLC13A4, SLC17A6, SLC18A3, SLC22A2, SLC30A3, SLC32A1, SLC35D3, SLC36A2, SLC4A10, SLC5A7, SLC6A13, SLC6A17, SLC6A20, SLC6A5, SLC6A7, SLC7A10, SLCO2A1, SLPI, SMCO3, SMIM41, SNAP25, SNCB, SOX17, SPAG6, SPHKAP, SPTBN5, SRRM3, SRRM4, SST, SSTR3, ST14, ST6GALNAC1, ST8SIA3, STAR, STEAP4, STMN2, STRA6, SULT1B1, SULT4A1, SV2C, SVOP, SYN2, SYNGR3, SYNPR, SYT1, SYT10, SYT13, SYT2, SYT4, SYT5, SYT7, TAC1, TACR1, TBX2, TBX3, TEAD4, TEKT1, TEKT4, TGM2, TIE1, TINAGL1, TLX3, TMEM130, TMEM196, TMEM204, TMEM215, TMEM35A, TMEM88, TNNC1, TNNT2, TRABD2B, TRPA1, TRPC5, TTC6, TUBA4B, TUBAL3, TUNAR, TWIST1, TYRP1, UBE2QL1, UNC13C, UPK1B, USHBP1, UTS2, VIT, VSNL1, VSTM2A, VSTM2L, VWA2, VWA5B1, VWA5B2, WDR86, WNT6, XIRP2, ZCCHC12, ZMAT4, ZNF729
